Gene lists read by software from the paper's tables and supplementary files (Rummagene). Names were converted to human gene symbols, whatever the organism studied; row order is not kept.

Genes (8): C12orf57 C2 C3 C4A C5 C6 C7 C9
Column: pathogens-11-00429.nxml--Code
Caption: history. Using univariate logistic regression, several explanatory variables were found at risk or protective (**Table 2**)  Significant explanatory variables at risk or protective using univariate binary logistic regressionC1C2C3C4C5C6C7C8C9C10

Paper: PMC9032501
